Source: Rummagene, which extracts columns of genes from supplementary tables. Genes are given as human symbols even where the study used another organism, and not in the table's order.

Genes (306): ABCA1 ABCC3 ABHD4 ACOD1 ADGRG6 AGT AHNAK2 AK4 AKR1B10 AKR1C1 ALG10 ANGPT1 ANK2 ANP32E ARHGEF17 ARHGEF3 ARL13B ARL2BP ARL6IP1 ARSJ ASF1B AVPI1 BCAS3 BCL9L BNIP3 BRINP1 BTG2 C12orf76 C1GALT1 C1QTNF6 CCDC34 CCL2 CCL7 CCN3 CCNA2 CCSAP CD36 CDC42 CDC6 CDCA3 CDCA5 CDK1 CDKN1A CDKN2D CDT1 CENPA CENPH CENPK CENPQ CENPV CETN3 CKAP2 CKAP2L CLDN11 CLN6 COL7A1 COL8A1 COQ10B CPEB1 CSF3 CTSK CXCL2 CXCL6 CYP1B1 DAZAP2 DCK DDIT4 DEK DLGAP4 DMKN DONSON DPP4 DSN1 DTL EHD2 ELFN1 EME1 ENPP2 EPOR EPS8L2 ESM1 EXO1 FABP5 FAM111A FAM111B FAM167A FBXO32 FBXO5 FBXO8 FEN1 FIGNL1 FN1 FNIP2 GADD45B GALNT10 GDAP1 GINS2 GINS3 GLCE GLMP GNB4 GNPDA1 GNS GPNMB GTF3C6 H1-1 H2AC12 H2AC15 H2AC16 H2AC7 H2AX H2BC11 H2BC17 H2BC18 H2BC26 H2BC3 H2BC8 H2BC9 H3C11 H3C12 H3C6 H3C7 H4C13 H4C6 H4C9 HDAC4 HECW1 HJURP HMGB2 HSD17B14 HSD3B7 HSPB8 IER3 IGF2R IL11 IL1RN IL7R IMPA1 INSIG2 ITPKC ITPRID2 IVNS1ABP KALRN KIF15 KIF2C KLF4 KLHL15 LENG8 LGALS9 LMBR1L LMNB1 LPCAT1 LYNX1 LYST MAD2L1 MAGI2 MASTL MCC MCM10 MCM7 MECR MFN2 MICALL2 MINDY2 MIS18A MMADHC MMP14 MMP24OS MN1 MOB4 MPP4 MSANTD4 MSI2 MT1X MTHFR MXD3 MYBL1 MYL12A MYL12B NACC2 NAPRT NCKAP5L NCOR2 NEK2 NEMP2 NFU1 NIPAL3 NPC1 NR2F6 OAF OGDH ORC6 PCNX2 PDCD1LG2 PEDS1-UBE2V1 PGAP6 PGF PI4KA PLA2G15 PLBD2 PLK4 PLXDC2 PLXND1 POLE2 POLE3 POMK PPM1G PRIM1 PRPS1 PSG1 PSIP1 PSKH1 PSMC3IP PXN RAD51AP1 RAD51C RAP2A RASGRP3 RASSF3 RBBP4 RCAN1 RCC1 RDX REV3L RFC3 RFC5 RFWD3 RGS17 RHOB RNASE4 RNASEH2A RNF144B RP2 RPL39L RRM2 RTKN2 RUNX1T1 SACK1D SAP30 SAPCD2 SCG5 SEMA5A SERPINB2 SGO1 SKA1 SLC16A7 SLC36A1 SLC43A3 SLC7A11 SMC2 SMC3 SMCO4 SMURF2 SNAPC1 SNCG SNED1 SPAG5 SPATA18 SPC25 SPDL1 SPON2 SPP1 STAT3 STEAP1B STX2 TENT5C TEX30 TFAM TFRC TGM2 THAP11 TIMM21 TLCD3A TLR4 TM4SF1 TMCO1 TMED7 TMEM131 TMEM209 TMPO TMSB15A TMTC1 TNFRSF10C TNS1 TNS2 TNXB TOM1 TOR2A TP53INP1 TPP1 TRAPPC9 TRIM55 TRIM59 TWF1 UBE2C UBE2T VMA21 WDR76 ZCCHC14 ZFP36L2 ZFYVE1 ZFYVE26 ZNF367 ZNF724 ZSWIM8 ZWINT
Column: aging-14-204118-s002.docx-0-Ensembl_ID
Caption: and 131 suppressed by HDAC4 as potential targets of HDAC4 (Supplementary Figure 1A and **Supplementary Table 1**)

Genes (306): ABCA1 ABCC3 ABHD4 ACOD1 ADGRG6 AGT AHNAK2 AK4 AKR1B10 AKR1C1 ALG10 ANGPT1 ANK2 ANP32E ARHGEF17 ARHGEF3 ARL13B ARL2BP ARL6IP1 ARSJ ASF1B AVPI1 BCAS3 BCL9L BNIP3 BRINP1 BTG2 C12orf76 C1GALT1 C1QTNF6 CCDC34 CCL2 CCL7 CCNA2 CCSAP CD36 CDC42 CDC6 CDCA3 CDCA5 CDK1 CDKN1A CDKN2D CDT1 CENPA CENPH CENPK CENPQ CENPV CETN3 CKAP2 CKAP2L CLDN11 CLN6 COL7A1 COL8A1 COQ10B CPEB1 CSF3 CTSK CXCL2 CXCL6 CYP1B1 DAZAP2 DCK DDIT4 DEK DLGAP4 DMKN DONSON DPP4 DSN1 DTL EHD2 ELFN1 EME1 ENPP2 EPOR EPS8L2 ESM1 EXO1 FABP5 FAM111A FAM111B FAM167A FBXO32 FBXO5 FBXO8 FEN1 FIGNL1 FN1 FNIP2 GADD45B GALNT10 GDAP1 GINS2 GINS3 GLCE GLMP GNB4 GNPDA1 GNS GPNMB GTF3C6 H1-1 H2AC12 H2AC15 H2AC16 H2AC7 H2AX H2BC11 H2BC17 H2BC18 H2BC26 H2BC3 H2BC9 H3-7 H3C11 H3C12 H3C3 H3C6 H3C7 H4C13 H4C6 H4C9 HDAC4 HECW1 HJURP HMGB2 HSD17B14 HSD3B7 HSPB8 IER3 IGF2R IL11 IL1RN IL7R IMPA1 INSIG2 ITPKC ITPRID2 IVNS1ABP KALRN KIF15 KIF2C KLF4 KLHL15 LENG8 LGALS9 LMBR1L LMNB1 LPCAT1 LYNX1 LYST MAD2L1 MAGI2 MASTL MCC MCM10 MCM7 MECR MFN2 MICALL2 MINDY2 MIS18A MMADHC MMP14 MMP24OS MN1 MOB4 MPP4 MSANTD4 MSI2 MT1X MTHFR MXD3 MYBL1 MYL12A MYL12B NACC2 NAPRT NCKAP5L NCOR2 NEK2 NEMP2 NFU1 NIPAL3 NPC1 NR2F6 OAF OGDH ORC6 PCNX2 PDCD1LG2 PEDS1-UBE2V1 PGAP6 PGF PI4KA PLA2G15 PLBD2 PLK4 PLXDC2 PLXND1 POLE2 POLE3 POMK PPM1G PRIM1 PRPS1 PSG1 PSIP1 PSKH1 PSMC3IP PXN RAD51AP1 RAD51C RAP2A RASGRP3 RASSF3 RBBP4 RCAN1 RCC1 RDX REV3L RFC3 RFC5 RFWD3 RGS17 RHOB RNASE4 RNASEH2A RNF144B RP2 RPL39L RRM2 RTKN2 RUNX1T1 SACK1D SAP30 SAPCD2 SCG5 SEMA5A SERPINB2 SGO1 SKA1 SLC16A7 SLC36A1 SLC43A3 SLC7A11 SMC2 SMC3 SMCO4 SMURF2 SNAPC1 SNCG SNED1 SPAG5 SPATA18 SPC25 SPDL1 SPON2 SPP1 STAT3 STEAP1B STX2 TENT5C TEX30 TFAM TFRC TGM2 THAP11 TIMM21 TLCD3A TLR4 TM4SF1 TMCO1 TMED7 TMEM131 TMEM209 TMPO TMSB15A TMTC1 TNFRSF10C TNS1 TNS2 TNXB TOM1 TOR2A TP53INP1 TPP1 TRAPPC9 TRIM55 TRIM59 TWF1 UBE2C UBE2T VMA21 WDR76 ZCCHC14 ZFP36L2 ZFYVE1 ZFYVE26 ZNF367 ZNF724 ZSWIM8 ZWINT
Column: aging-14-204118-s002.docx-0-Symbol
Caption: and 131 suppressed by HDAC4 as potential targets of HDAC4 (Supplementary Figure 1A and **Supplementary Table 1**)

Paper: PMC9217707
